Paper: PMC10006233 (part 1 of 2)
Gene lists read by software from the paper's tables and supplementary files (Rummagene). Names were converted to human gene symbols, whatever the organism studied; row order is not kept.

Column: 41467_2023_36824_MOESM4_ESM.xlsx-Proteome_P-Intracellular_Proteome_Mass-Spec_Analysis_P_HS-5_LYNKO_vs_LYNWT
Genes (1831): AAAS, AAK1, AAMP, AARS1, AASDHPPT, ABCE1, ABCF1, ABCF3, ABHD12, ACAA2, ACACA, ACAD9, ACADVL, ACAT1, ACBD3, ACIN1, ACLY, ACO1, ACO2, ACOT1, ACOT7, ACOT9, ACP1, ACSL1, ACSL3, ACSL4, ACTA1, ACTB, ACTL6A, ACTN1, ACTN4, ACTR1A, ACTR2, ACTR3, ADAR, ADD1, ADD3, ADGRE5, ADH5, ADNP, ADRM1, ADSL, ADSS2, AFDN, AFG3L2, AGPAT1, AGPS, AHCTF1, AHCY, AHCYL1, AHNAK, AHNAK2, AHSA1, AIFM1, AIMP1, AIMP2, AK1, AK2, AKAP12, AKR1A1, AKR7A2, ALCAM, ALDH18A1, ALDH1A3, ALDH1B1, ALDH7A1, ALDH9A1, ALDOA, ALDOC, ALYREF, AMPD2, ANLN, ANP32A, ANP32B, ANP32E, ANPEP, ANXA1, ANXA11, ANXA2, ANXA4, ANXA5, ANXA6, ANXA7, AP1B1, AP1G1, AP2A1, AP2B1, AP2M1, AP2S1, AP3B1, AP3D1, AP3M1, AP3S1, APEH, API5, APMAP, APOL2, APPL1, APRT, ARAP1, ARCN1, ARF1, ARF4, ARF6, ARFGAP2, ARFGEF2, ARFIP1, ARHGAP1, ARHGAP17, ARHGAP18, ARHGAP29, ARHGDIA, ARHGEF2, ARIH2, ARL1, ARL3, ARL6IP5, ARL8B, ARMCX3, ARPC1A, ARPC1B, ARPC2, ARPC3, ARPC4, ASAP1, ASCC2, ASL, ASNS, ASPH, ASS1, ATAD3A, ATG3, ATG7, ATIC, ATL3, ATP1A1, ATP1B3, ATP2A2, ATP2B1, ATP5F1A, ATP5F1B, ATP5F1C, ATP5MG, ATP5PB, ATP5PD, ATP5PO, ATP6V1A, ATP6V1B2, ATP6V1C1, ATP6V1E1, ATXN10, ATXN2L, AUP1, AURKA, B2M, BAG3, BAG6, BASP1, BAX, BAZ1B, BCAP31, BCAS2, BCAT1, BCCIP, BCL2L13, BCLAF1, BID, BLVRA, BLVRB, BOLA2, BOP1, BPNT2, BRD4, BRIX1, BSG, BTF3, BTF3L4, BUB3, BYSL, BZW1, BZW2, C11orf58, C11orf68, C1QBP, CAB39, CACYBP, CAD, CALD1, CALM1, CALR, CALU, CAMK2D, CAND1, CANX, CAP1, CAPG, CAPN1, CAPN2, CAPNS1, CAPRIN1, CAPZA1, CAPZB, CARM1, CARS1, CAST, CAV1, CAVIN1, CAVIN3, CBR1, CBR3, CBX3, CCAR1, CCAR2, CCDC124, CCDC47, CCDC6, CCN1, CCNB1, CCT2, CCT3, CCT4, CCT5, CCT6A, CCT7, CCT8, CD109, CD2AP, CD2BP2, CD44, CD47, CD82, CDC37, CDC42, CDC42BPB, CDC5L, CDC73, CDH2, CDK1, CDK12, CDK2, CDK4, CDK5RAP3, CDK6, CDKN2A, CDV3, CEBPZ, CEP250, CFL1, CFL2, CHCHD3, CHD4, CHMP4A, CHMP4B, CHMP5, CHORDC1, CHTOP, CIAO2B, CIRBP, CISD2, CKAP4, CKAP5, CKB, CLASP1, CLDN11, CLIC1, CLIC4, CLINT1, CLPP, CLPTM1, CLTA, CLTC, CMPK1, CNDP2, CNN2, CNN3, CNOT1, CNOT12, CNOT9, CNP, CNPY2, COASY, COL12A1, COL6A1, COL6A2, COL6A3, COLGALT1, COMMD10, COPA, COPB1, COPB2, COPE, COPG1, COPS2, COPS3, COPS4, COPS5, COPS6, COPS7A, COPS8, COPZ1, CORO1B, CORO1C, COTL1, COX4I1, COX5B, COX6C, CPNE1, CPNE3, CPOX, CPSF1, CPSF2, CPSF3, CPSF6, CPSF7, CRK, CRTAP, CRYBG1, CRYZ, CS, CSDE1, CSE1L, CSK, CSNK2A3, CSNK2B, CSRP1, CSTB, CSTF2, CSTF3, CTBP2, CTNNA1, CTNNB1, CTNNBL1, CTNND1, CTPS1, CTSA, CTSB, CTSD, CTSZ, CTTN, CUL3, CUL4B, CYB5A, CYB5B, CYB5R3, CYC1, CYCS, CYFIP1, CYRIB, DAB2, DAD1, DAP3, DARS1, DARS2, DBI, DBN1, DBNL, DCK, DCPS, DCTN1, DCTN2, DCTN4, DDB1, DDOST, DDRGK1, DDT, DDX1, DDX17, DDX18, DDX19A, DDX21, DDX23, DDX24, DDX27, DDX39B, DDX3X, DDX42, DDX46, DDX47, DDX49, DDX5, DDX50, DDX52, DDX6, DEK, DENR, DERL1, DFFA, DHRS7, DHX15, DHX30, DHX36, DHX9, DIAPH1, DIDO1, DIS3, DKC1, DLAT, DLST, DNAJA1, DNAJB1, DNAJB11, DNAJC10, DNAJC13, DNAJC5, DNAJC7, DNAJC8, DNAJC9, DNM1L, DNM2, DNMT1, DNPEP, DOHH, DPM1, DPP3, DPP9, DPYSL2, DPYSL3, DRG1, DRG2, DSP, DST, DTYMK, DUT, DYNC1H1, DYNC1I2, DYNC1LI1, DYNC1LI2, DYNLL1, DYNLT1, EBNA1BP2, EBP, ECE1, ECHS1, ECI1, ECPAS, EDC4, EDF1, EEA1, EEF1A1, EEF1B2, EEF1D, EEF1E1, EEF1G, EEF2, EFHD2, EFTUD2, EGFR, EHD1, EHD2, EHD4, EIF1, EIF1AX, EIF2A, EIF2AK2, EIF2AK4, EIF2B1, EIF2B2, EIF2B3, EIF2B5, EIF2S1, EIF2S2, EIF2S3, EIF3A, EIF3B, EIF3C, EIF3D, EIF3E, EIF3F, EIF3G, EIF3H, EIF3I, EIF3J, EIF3K, EIF3L, EIF3M, EIF4A1, EIF4A2, EIF4A3, EIF4B, EIF4E, EIF4G1, EIF4G2, EIF4H, EIF5, EIF5A, EIF5B, EIF6, ELAVL1, ELMO2, ELOB, ELOC, ELP1, ELP3, EMC1, EMD, EMG1, ENAH, ENO1, ENO2, ENOPH1, ENSA, EPB41L2, EPB41L3, EPHA2, EPHX1, EPN1, EPRS1, EPS15L1, EPS8, ERAP1, ERC1, ERGIC1, ERH, ERLIN1, ERLIN2, ERO1A, ERP29, ERP44, ESD, ESYT1, ESYT2, ETF1, ETFA, ETFB, EWSR1, EXOSC4, EXOSC7, EXOSC9, EZR, FABP5, FAF1, FAF2, FAH, FAM114A1, FAM120A, FAM50A, FAP, FARSA, FARSB, FASN, FASTKD4, FAU, FBL, FDPS, FDXR, FEN1, FERMT2, FGF2, FH, FKBP10, FKBP11, FKBP1A, FKBP3, FKBP4, FKBP8, FLII, FLNA, FLNB, FLNC, FMNL3, FN1, FRYL, FSCN1, FTSJ3, FUBP1, FUBP3, FUS, FXR1, FXR2, G3BP1, G3BP2, G6PD, GABARAP, GALE, GALK1, GALNT2, GANAB, GAPDH, GAPVD1, GART, GBE1, GBF1, GBP1, GCN1, GDI1, GDI2, GET3, GFPT1, GFPT2, GFUS, GGH, GHITM, GIGYF2, GIPC1, GLMN, GLO1, GLOD4, GLRX3, GLS, GLT8D1, GLUD1, GMFB, GMPPB, GMPS, GNA11, GNAI2, GNAS, GNB1, GNG12, GNL1, GNL3, GNPDA1, GNPNAT1, GNS, GOLGB1, GOLIM4, GORASP2, GOT1, GOT2, GPD2, GPI, GPS1, GPX8, GRHPR, GRPEL1, GSDME, GSN, GSPT1, GSS, GSTM3, GSTO1, GSTP1, GTF2F1, GTF2F2, GTF2I, GTPBP1, H1-0, H1-10, H1-2, H1-5, H2AC14, H2AC6, H2AZ2, H2BC13, H2BC21, H3C14, H4C9, HACD3, HADHA, HADHB, HARS1, HAT1, HBS1L, HCFC1, HDAC1, HDGF, HDGFL2, HDLBP, HEATR1, HEBP1, HECTD1, HELZ2, HERC4, HEXA, HEXB, HGS, HK1, HK2, HLA-C, HM13, HMGA1, HMGA2, HMGB1, HMGB2, HMGB3, HMGCS1, HMGN2, HNRNPA0, HNRNPA1, HNRNPA2B1, HNRNPA3, HNRNPAB, HNRNPC, HNRNPD, HNRNPDL, HNRNPF, HNRNPH1, HNRNPH3, HNRNPK, HNRNPL, HNRNPM, HNRNPR, HNRNPU, HNRNPUL1, HNRNPUL2, HP1BP3, HPCAL1, HPF1, HPRT1, HS1BP3, HSD17B10, HSD17B12, HSD17B4, HSDL2, HSP90AA1, HSP90AB1, HSP90B1, HSPA13, HSPA1A, HSPA4, HSPA5, HSPA6, HSPA8, HSPA9, HSPB1, HSPBP1, HSPD1, HSPE1, HSPH1, HUWE1, HYOU1, IARS1, IARS2, ICAM1, IDE, IDH1, IDH2, IDI1, IFI16, IFI35, IFIT1, IFIT2, IFIT3, IGF2BP1, IGF2BP2, IGF2BP3, IGF2R, IK, IKBIP, IL1B, ILF2, ILF3, ILK, ILKAP, IMMT, IMPA1, IMPDH2, INF2, INHBA, INPPL1, INTS5, IPO11, IPO4, IPO5, IPO7, IPO8, IPO9, IQGAP1, ISG15, IST1, ITGA5, ITGAV, ITGB1, ITPRIP, JPT2, JUND, KARS1, KCTD12, KHDRBS1, KHSRP, KIF11, KIF15, KIF23, KIF2A, KIF5B, KIFBP, KLC1, KPNA1, KPNA2, KPNA3, KPNA4, KPNB1, KRAS, KTN1, LAMC1, LAMP1, LANCL1, LAP3, LARP1, LARS1, LASP1, LBR, LDHA, LDHB, LETM1, LGALS1, LGALS3, LGALS3BP, LGMN, LIMA1, LMAN1, LMAN2, LMNA, LMNB1, LMNB2, LMO7, LONP1, LOX, LPCAT1, LPCAT3, LPXN, LRP1, LRPAP1, LRPPRC, LRRC40, LRRC47, LRRC59, LRRFIP1, LSM14B, LSM2, LSM3, LSM4, LSS, LTA4H, LUC7L2, LUC7L3, LUZP1, LYAR, M6PR, MACF1, MACROH2A1, MAGED2, MAGOHB, MAN1B1, MAN2A1, MANF, MAP1B, MAP1S, MAP2K1, MAP2K2, MAP3K20, MAP4, MAP4K4, MAP7D1, MAPK1, MAPK14, MAPRE1, MARCKS, MAT2A, MAT2B, MATR3, MBOAT7, MCM2, MCM3, MCM4, MCM5, MCM6, MCM7, MCMBP, MDH1, MDH2, ME2, MEAK7, MELTF, MESD, METTL13, MGST1, MIF, MINPP1, MKI67, MLEC, MME, MMP1, MMP14, MMP3, MMS19, MMUT, MOB1A, MOGS, MOV10, MPDU1, MRC2, MRE11, MRPL11, MRPL21, MRPL28, MRPL37, MRPL4, MRPS27, MRPS34, MRTO4, MSH2, MSH6, MSN, MT-CO2, MTA2, MTAP, MTCH2, MTDH, MTHFD1, MTHFD1L, MTREX, MVP, MYBBP1A, MYDGF, MYG1, MYH10, MYH9, MYL12A, MYL6, MYL9, MYO1B, MYO1C, MYO1E, MYO9B, MYOF, NAA10, NAA15, NAA25, NAA50, NACA, NAE1, NAGK, NAMPT, NANS, NAP1L1, NAP1L4, NAPA, NARS1, NASP, NAT10, NAXE, NCAPD2, NCAPG, NCAPH, NCBP1, NCDN, NCEH1, NCKAP1, NCLN, NCSTN, NDRG3, NDUFA13, NDUFA8, NDUFA9, NDUFB10, NDUFB4, NDUFS1, NDUFS2, NDUFS3, NDUFV1, NDUFV2, NEDD4, NEK7, NEK9, NELFB, NELFCD, NF2, NFATC2IP, NFKB1, NFKB2, NHLRC2, NIBAN1, NIBAN2, NIFK, NME1, NME2, NMT1, NNMT, NNT, NOC2L, NOLC1, NOMO1, NONO, NOP2, NOP56, NOP58, NPEPPS, NPLOC4, NPM1, NPM3, NPTN, NQO1, NRDC, NSDHL, NSF, NSFL1C, NSUN2, NT5C2, NT5DC1, NT5E, NUCB1, NUCB2, NUCKS1, NUCLEOLIN, NUDC, NUDCD1, NUDT21, NUMA1, NUP107, NUP133, NUP153, NUP155, NUP160, NUP188, NUP205, NUP214, NUP88, NUP93, NUP98, OAS3, OAT, OCIAD1, OGA, OGDH, OGFR, OLA1, OPA1, OSBP, OSBPL3, OSBPL8, OTUB1, OXCT1, OXSR1, P3H1, P3H3, P4HA1, P4HA2, P4HB, PA2G4, PABPC1, PABPC4, PABPN1, PACSIN2, PAFAH1B1, PAFAH1B2, PAFAH1B3, PAICS, PAIP1, PAK2, PALM2AKAP2, PAPOLA, PAPSS1, PAPSS2, PARK7, PARP1, PARP14, PARP4, PARVA, PAXX, PBK, PBXIP1, PCBP1, PCBP2, PCK2, PCNA, PCNP, PCYOX1, PDAP1, PDCD11, PDCD4, PDCD5, PDCD6, PDCD6IP, PDHA1, PDHB, PDIA3, PDIA4, PDIA6, PDLIM1, PDLIM4, PDLIM5, PDLIM7, PDP1, PDS5A, PDXDC1, PDXK, PEA15, PEBP1, PELP1, PEPD, PES1, PFAS, PFDN4, PFKL, PFKM, PFKP, PFN1, PFN2, PGAM1, PGAM5, PGD, PGK1, PGLS, PGM1, PGM2, PGM3, PGRMC1, PGRMC2, PHB1, PHB2, PHGDH, PI4K2A, PICALM, PIGK, PIGU, PIK3C3, PITPNB, PKM, PLCB3, PLCG1, PLEC, PLIN3, PLOD1, PLOD2, PLOD3, PLS3, PLXNB2, PML, PMM2, PNP, POFUT1, POFUT2, POGLUT3, POLD1, POLDIP2, POLDIP3, POLE3, POLR2B, PON2, POP1, POTEE, PPA1, PPA2, PPAT, PPFIBP1, PPIA, PPIB, PPIF, PPIL4, PPM1G, PPME1, PPP1CA, PPP1CC, PPP1R12A, PPP1R18, PPP1R7, PPP2CA, PPP2R1A, PPP2R1B, PPP2R2A, PPP3CA, PPP4R2, PRDX1, PRDX2, PRDX3, PRDX4, PRDX5, PRDX6, PREP, PRIM2, PRKAA1, PRKACA, PRKAR1A, PRKAR2A, PRKCI, PRKCSH, PRKDC, PRMT1, PRMT5, PRPF19, PRPF31, PRPF4, PRPF40A, PRPF6, PRPF8, PRPS2, PRPSAP1, PRR14L, PRRC2C, PRXL2A, PSAP, PSAT1, PSIP1, PSMA1, PSMA2, PSMA3, PSMA4, PSMA5, PSMA6, PSMA7, PSMB1, PSMB2, PSMB3, PSMB4, PSMB5, PSMB6, PSMB7, PSMB8, PSMC1, PSMC2, PSMC3, PSMC4, PSMC5, PSMC6, PSMD1, PSMD11, PSMD12, PSMD13, PSMD14, PSMD2, PSMD3, PSMD4, PSMD5, PSMD6, PSMD7, PSMD8, PSMD9, PSME1, PSME2, PSME3, PSMG1, PSPC1, PTBP1, PTGES3, PTGR1, PTGS2, PTMA, PTMS, PTPA, PTPN1, PTPN11, PTRH2, PUF60, PWP2, PXN, PYCR2, PYGB, PYGL, QKI, QSOX1, QSOX2, QTRT1, RAB10, RAB11B, RAB13, RAB14, RAB1A, RAB1B, RAB21, RAB23, RAB27A, RAB2A, RAB32, RAB34, RAB3GAP1, RAB3GAP2, RAB5A, RAB5C, RAB6A, RAB7A, RAB8A, RAB8B, RABGAP1, RABL6, RAC1, RACK1, RAD23B, RAD50, RAI14, RALA, RALY, RAN, RANBP1, RANBP2, RANBP3, RANGAP1, RAP1B, RAP2B, RARS1, RASA1, RAVER1, RBBP4, RBBP7, RBM12, RBM14, RBM25, RBM3, RBM39, RBM8A, RBMX, RBX1, RCC1, RCC2, RCN1, RCN2, RCN3, RDH11, RDX, RECQL, REEP5, RER1, RFC1, RFC2, RFC4, RFC5, RHOC, RIC8A, RIF1, RIMOC1, RIN1, RND3, RNF213, RNH1, RNPEP, RO60, RPA1, RPL10, RPL10A, RPL11, RPL12, RPL13, RPL13A, RPL14, RPL15, RPL17, RPL18, RPL18A, RPL19, RPL21, RPL22, RPL23, RPL23A, RPL24, RPL26, RPL27, RPL27A, RPL28, RPL29, RPL3, RPL30, RPL31, RPL32, RPL34, RPL35, RPL35A, RPL36, RPL38, RPL4, RPL5, RPL6, RPL7, RPL7A, RPL8, RPL9, RPLP0, RPLP1, RPLP2, RPN1, RPN2, RPP30, RPRD1B, RPRD2, RPS10, RPS11, RPS12, RPS13, RPS14, RPS15, RPS15A, RPS16, RPS17, RPS18, RPS19, RPS2, RPS20, RPS21, RPS23, RPS24, RPS25, RPS26, RPS27, RPS27L, RPS28, RPS3, RPS3A, RPS4X, RPS5, RPS6, RPS6KA3, RPS7, RPS8, RPS9, RPSA, RRAD, RRAS, RRAS2, RRBP1, RRM1, RRM2, RSL1D1, RSU1, RTCB, RTF2, RTN4, RTRAF, RUVBL1, RUVBL2, S100A10, S100A11, S100A13, S100A16, S100A6, SACM1L, SAE1, SAFB, SAMHD1, SAMM50, SAR1A, SARNP, SART1, SART3, SBDS, SCAF4, SCAMP2, SCAMP3, SCARB2, SCFD1, SCO1, SCRN1, SDC4, SDHA, SDHB, SEC11A, SEC16A, SEC22B, SEC23A, SEC23B, SEC24C, SEC24D, SEC31A, SEC61A1, SEC61B, SEC63, SEH1L, SEPTIN10, SEPTIN11, SEPTIN2, SEPTIN7, SEPTIN9, SERBP1, SERPINB1, SERPINB2, SERPINB6, SERPINE1, SERPINH1, SET, SF1, SF3A1, SF3A3, SF3B1, SF3B2, SF3B3, SF3B4, SF3B6, SFN, SFPQ, SFXN1, SFXN3, SGTA, SH3BGRL3, SH3GL1, SH3KBP1, SHC1, SHMT2, SKP1, SLC16A1, SLC16A3, SLC1A5, SLC25A1, SLC25A11, SLC25A12, SLC25A13, SLC25A18, SLC25A24, SLC25A3, SLC25A5, SLC25A6, SLC2A1, SLC2A3, SLC35B2, SLC38A2, SLC3A2, SLC7A5, SLIRP, SLK, SMAD3, SMARCA4, SMARCA5, SMARCC2, SMC1A, SMC2, SMC3, SMC4, SMCHD1, SMNDC1, SMS, SMU1, SNAP23, SND1, SNRNP200, SNRNP70, SNRPA, SNRPA1, SNRPB2, SNRPD1, SNRPD2, SNRPD3, SNRPE, SNRPF, SNRPN, SNW1, SNX1, SNX2, SNX3, SNX6, SNX9, SOAT1, SOD2, SORD, SP100, SPAG9, SPCS1, SPCS2, SPCS3, SPTAN1, SPTBN1, SQOR, SQSTM1, SRM, SRP14, SRP54, SRP68, SRP72, SRP9, SRPK1, SRPRA, SRPRB, SRRM1, SRRM2, SRRT, SRSF1, SRSF11, SRSF2, SRSF3, SRSF5, SRSF6, SRSF7, SRSF9, SSB, SSBP1, SSR1, SSR3, SSR4, SSRP1, ST13, STAT1, STAT2, STAT3, STAU1, STEAP3, STIP1, STK25, STK4, STMN1, STOM, STOML2, STRAP, STT3A, STT3B, STX12, STX8, STXBP1, STXBP2, SUB1, SUCLG1, SUCLG2, SUGP2, SUGT1, SUMO1, SUN2, SUPT16H, SUPT5H, SUPT6H, SUPV3L1, SURF4, SWAP70, SYMPK, SYNCRIP, SYNPO, TAGLN2, TALDO1, TARDBP, TARS1, TBC1D13, TBC1D15, TBC1D2, TBCA, TBCB, TBL3, TCEA1, TCERG1, TCOF1, TCP1, TECR, TEX10, TFAM, TFG, TFRC, TGFBI, TGOLN2, THBS1, THOC2, THOP1, THRAP3, THY1, THYN1, TIAL1, TIMM44, TIMM50, TIPRL, TJP1, TJP2, TKFC, TKT, TLN1, TM9SF3, TM9SF4, TMA7, TMCO1, TMED10, TMED2, TMED4, TMED9, TMEM165, TMEM205, TMEM214, TMEM33, TMEM43, TMOD3, TMPO, TMSB4X, TMX1, TMX3, TNC, TNPO1, TOMM22, TOMM34, TOMM40, TOMM70, TOP1, TOP2A, TOR1A, TOR1AIP1, TOR1B, TP53BP1, TP53I3, TPBG, TPD52L2, TPI1, TPM1, TPM2, TPM3, TPM4, TPP1, TPR, TPT1, TRA2B, TRAP1, TRAPPC1, TRAPPC3, TRIM25, TRIM28, TRIO, TRIP10, TRIP12, TRIP13, TRNT1, TSG101, TSLIG3B, TSN, TSR1, TTLL12, TUBA1B, TUBA4A, TUBB, TUBB2A, TUBB3, TUBB4A, TUBB4B, TUBB6, TUBG2, TUFM, TWF1, TWF2, TXLNA, TXN, TXNDC12, TXNDC17, TXNDC5, TXNL1, TXNRD1, TYMS, U2AF1, U2AF2, U2SURP, UACA, UAP1, UBA1, UBA2, UBA3, UBA52, UBA6, UBAP2L, UBE2I, UBE2K, UBE2L3, UBE2N, UBE2V1, UBLCP1, UBQLN1, UBR4, UBXN1, UBXN4, UBXN7, UCHL1, UCHL3, UCK2, UFD1, UFL1, UGDH, UGGT1, UGP2, UHRF1, UMPS, UNC45A, UPF1, UPP1, UQCR10, UQCRB, UQCRC1, UQCRC2, UQCRFS1, UQCRQ, UROD, USO1, USP10, USP11, USP14, USP39, USP47, USP5, USP7, UTP14A, UTRN, UTS2, VAMP3, VAPA, VAPB, VARS1, VASP, VAT1, VAT1L, VCL, VCP, VDAC1, VDAC2, VDAC3, VIM, VPS26A, VPS26C, VPS29, VPS35, VPS45, VTA1, WARS1, WASHC2A, WASHC5, WBP11, WDHD1, WDR1, WDR11, WDR18, WDR3, WDR33, WDR36, WDR5, WNK1, XPNPEP1, XPO1, XPO5, XPO7, XPOT, XRCC1, XRCC5, XRCC6, XRN2, YARS1, YARS2, YBX1, YBX3, YKT6, YLPM1, YME1L1, YTHDF2, YWHAB, YWHAE, YWHAG, YWHAH, YWHAQ, YWHAZ, ZC3H11A, ZC3H15, ZC3HAV1, ZFR, ZMPSTE24, ZNF207, ZNF326, ZPR1, ZW10, ZYX

Column: 41467_2023_36824_MOESM4_ESM.xlsx-Secretome_S-Secretome_Mass-Spec_Analysis_S_HS-5_LYNKO_vs_LYNWT
Genes (1916): AAMP, AARS1, AASDHPPT, ABCE1, ABCF1, ABHD10, ABHD11, ABHD14A, ABHD14B, ABI3BP, ABRACL, ACAA2, ACAT1, ACAT2, ACBD3, ACIN1, ACLY, ACO1, ACO2, ACOT1, ACOT7, ACP1, ACTA1, ACTB, ACTL6A, ACTN1, ACTN4, ACTR1A, ACTR2, ACTR3, ACY1, ADA, ADAM10, ADAM15, ADAM17, ADAM9, ADAMTS1, ADAMTS12, ADAMTS4, ADAR, ADD1, ADGRG6, ADGRL2, ADH5, ADI1, ADK, ADM, ADNP, ADPRS, ADSL, ADSS2, AFG3L2, AGO2, AGRN, AHCY, AHNAK, AHNAK2, AHSA1, AIDA, AIFM1, AIMP1, AIP, AK1, AK2, AKAP12, AKAP8L, AKR1A1, AKR1B1, AKR7A2, ALCAM, ALDH16A1, ALDH18A1, ALDH7A1, ALDH9A1, ALDOA, ALDOC, ALYREF, AMIGO2, AMPD2, ANG, ANGPTL2, ANGPTL4, ANLN, ANP32A, ANP32B, ANP32E, ANPEP, ANTXR1, ANXA1, ANXA2, ANXA5, AP1B1, AP1G1, AP1M1, AP2A1, AP2A2, AP2B1, AP2M1, AP3B1, AP3D1, APEH, APEX1, API5, APIP, APLP2, APOB, APOM, APP, APPL1, APRT, ARCN1, ARF1, ARF4, ARGLU1, ARHGAP1, ARHGAP18, ARHGDIA, ARIH1, ARL3, ARPC1A, ARPC1B, ARPC2, ARPC3, ARPC4, ARPC5, ARPIN, ASL, ASNS, ASS1, ATG3, ATIC, ATOX1, ATP1B3, ATP5F1B, ATP5IF1, ATP6AP1, ATP6AP2, ATP6V1A, ATP6V1B2, ATP6V1C1, ATRN, ATXN10, ATXN2L, AXL, B2M, B3GNT2, B3GNT9, B4GALT1, B4GALT4, B4GAT1, BAG3, BANF1, BASP1, BCAP31, BCAS2, BCAT1, BCCIP, BCLAF1, BGN, BIN1, BKGD, BLMH, BLVRA, BLVRB, BMP1, BMP2, BMPER, BOLA2, BPNT1, BPNT2, BRD4, BSG, BTD, BTF3, BTF3L4, BUB3, BZW1, BZW2, C11orf58, C11orf68, C1QBP, C1QL1, C1QTNF3, C1R, C1RL, C1S, C3, C9orf78, CA12, CAB39, CACHD1, CACYBP, CAD, CALD1, CALM3, CALR, CALU, CAND1, CANT1, CANX, CAP1, CAPG, CAPN1, CAPN2, CAPNS1, CAPRIN1, CAPZA1, CAPZA2, CAPZB, CARHSP1, CARM1, CARS1, CASP3, CAST, CAVIN1, CBFB, CBR1, CBR3, CBS, CBX1, CBX3, CBX5, CCAR2, CCBE1, CCDC12, CCDC124, CCDC25, CCDC6, CCDC80, CCL2, CCN1, CCN2, CCN3, CCS, CCT2, CCT3, CCT4, CCT5, CCT6A, CCT7, CCT8, CD109, CD248, CD2AP, CD44, CD59, CD81, CD82, CD9, CD99, CD99L2, CDC37, CDC42, CDC5L, CDCP1, CDH13, CDH2, CDK2, CDK4, CDKN2A, CDV3, CEMIP2, CEP170, CFB, CFH, CFHR5, CFL1, CFL2, CHCHD4, CHD4, CHID1, CHMP3, CHMP4A, CHMP4B, CHMP5, CHORDC1, CHST14, CHST3, CHURC1, CIAO1, CIAPIN1, CIRBP, CKAP5, CKB, CLASP1, CLEC11A, CLIC1, CLIC2, CLIC4, CLINT1, CLIP1, CLIP2, CLMP, CLSTN1, CLSTN3, CLTA, CLTB, CLTC, CLU, CMBL, CMPK1, CNBP, CNDP2, CNN2, CNN3, CNOT12, CNOT3, CNPY2, COCH, COL12A1, COL16A1, COL1A1, COL1A2, COL3A1, COL4A1, COL4A2, COL5A1, COL5A2, COL6A1, COL6A2, COL6A3, COL7A1, COMP, COPA, COPB1, COPB2, COPE, COPG1, COPS2, COPS3, COPS4, COPS5, COPS6, COPS7A, COPS7B, COPS8, COPZ1, CORO1B, CORO1C, COTL1, COX17, COX5A, COX6B1, CPA4, CPD, CPE, CPNE1, CPOX, CPPED1, CPQ, CPVL, CRABP2, CRIM1, CRIP1, CRIP2, CRK, CRKL, CRLF1, CRTAP, CRYZ, CS, CSDE1, CSE1L, CSF1, CSF2, CSF3, CSNK2A1, CSNK2B, CSPG4, CSRP1, CST3, CSTA, CSTB, CSTF1, CSTF2, CSTF3, CTBS, CTHRC1, CTNNA1, CTNNB1, CTNNBL1, CTPS1, CTSA, CTSB, CTSC, CTSD, CTSF, CTSH, CTSL, CTSS, CTSV, CTSZ, CTTN, CUL1, CUL2, CUL3, CUL4B, CUL5, CUTA, CWC15, CXCL10, CXCL16, CXCL3, CXCL5, CXCL8, CYB5R2, CYCS, CYFIP1, CYRIB, CZIB, DAG1, DAP, DARS1, DBI, DBN1, DBNL, DCBLD2, DCK, DCN, DCPH1, DCPS, DCTD, DCTN1, DCTN2, DCTN4, DCTPP1, DCUN1D1, DCXR, DDAH1, DDAH2, DDB1, DDR2, DDT, DDX1, DDX17, DDX21, DDX39B, DDX3X, DDX42, DDX46, DDX6, DEK, DENR, DERA, DFFA, DHRS2, DHX15, DHX9, DIABLO, DIAPH1, DIDO1, DKC1, DKK1, DKK3, DLD, DNAH8, DNAJA1, DNAJB1, DNAJB11, DNAJC3, DNAJC8, DNAJC9, DNASE2, DNER, DNM1L, DNM2, DNMT1, DNPEP, DPP3, DPP7, DPP9, DPY30, DPYSL2, DPYSL3, DR1, DRG1, DSG2, DSTN, DTD1, DTYMK, DUSP3, DUT, DYNC1H1, DYNC1I2, DYNC1LI2, DYNLL1, DYNLL2, DYNLRB1, DYNLT1, ECE1, ECH1, ECHS1, ECI1, ECM1, ECPAS, EDF1, EDN1, EEA1, EEF1A1, EEF1B2, EEF1D, EEF1G, EEF2, EFEMP1, EFEMP2, EFHD2, EFNA5, EFNB1, EFTUD2, EGFR, EHD1, EIF1, EIF1AX, EIF2A, EIF2AK2, EIF2B1, EIF2S1, EIF2S2, EIF2S3, EIF3A, EIF3B, EIF3C, EIF3D, EIF3E, EIF3F, EIF3G, EIF3H, EIF3I, EIF3J, EIF3K, EIF3L, EIF3M, EIF4A1, EIF4A2, EIF4A3, EIF4B, EIF4E, EIF4EBP1, EIF4EBP2, EIF4G1, EIF4G2, EIF4H, EIF5, EIF5A, EIF5B, EIF6, ELAVL1, ELOB, ELOC, EMD, EMG1, EMILIN1, EMILIN2, EML4, ENAH, ENG, ENO1, ENO2, ENOPH1, ENPP2, ENSA, ENY2, EPB41L2, EPB41L3, EPHA2, EPHA4, EPHA5, EPHA7, EPRS1, ERAP1, ERAP2, ERH, ERO1A, ERP29, ERP44, ESD, ESM1, ESYT1, ETF1, EXOSC7, EXOSC8, EXOSC9, EXT1, EXT2, EXTL2, EZR, FABP5, FAF1, FAH, FAHD1, FAM20B, FAM20C, FAM3C, FAM50A, FAP, FARSB, FASN, FAT1, FBLN1, FBLN2, FBLN5, FBLN7, FBN1, FBN2, FDPS, FEN1, FERMT2, FGF2, FGFR1, FH, FHL2, FHL3, FKBP10, FKBP1A, FKBP2, FKBP3, FKBP4, FLII, FLNA, FLNB, FLNC, FLRT2, FLYWCH2, FN1, FN3KRP, FNTA, FSCN1, FST, FSTL1, FSTL3, FTH1, FTO, FUBP1, FUCA1, FUCA2, FUS, FUT8, FXN, FXR1, G3BP1, G3BP2, G6PD, GAA, GABARAP, GALNT10, GALNT16, GALNT2, GALNT6, GALNT7, GANAB, GAPDH, GARS1, GART, GAS6, GATD3, GBA1, GBE1, GBP1, GDF15, GDI1, GDI2, GEMIN5, GET3, GFUS, GGCT, GGH, GLA, GLB1, GLG1, GLO1, GLOD4, GLRX, GLRX3, GLRX5, GLTP, GLUD1, GM2A, GMFB, GMPPB, GMPR2, GMPS, GNAI2, GNAS, GNB1, GNB2, GNG11, GNPDA1, GNPDA2, GNPNAT1, GNPTG, GNS, GOLGB1, GOLIM4, GOLM1, GON7, GOT1, GOT2, GPC1, GPC6, GPI, GPNMB, GPS1, GRB2, GREM1, GRHPR, GRN, GRPEL1, GSN, GSPT1, GSR, GSS, GSTO1, GSTP1, GSTT2B, GTF2F1, GTF2F2, GYG1, H1-2, H1-5, H2AC20, H2BC14, H3C14, H4C9, HABP2, HADH, HAGH, HARS1, HAT1, HCFC1, HDAC2, HDGF, HDGFL2, HDLBP, HEBP1, HEBP2, HERC4, HEXA, HEXB, HEXIM1, HGS, HIBADH, HINT1, HINT2, HK1, HLA-A, HLA-B, HLA-C, HLA-G, HMBS, HMGA1, HMGA2, HMGB1, HMGB2, HMGB3, HMGCS1, HMGN2, HMGN3, HNRNPA0, HNRNPA1, HNRNPA2B1, HNRNPA3, HNRNPAB, HNRNPC, HNRNPD, HNRNPDL, HNRNPF, HNRNPH1, HNRNPH3, HNRNPK, HNRNPL, HNRNPM, HNRNPR, HNRNPU, HNRNPUL2, HPCAL1, HPRT1, HS1BP3, HS3ST3B1, HS6ST2, HSBP1, HSP90AA1, HSP90AB1, HSP90B1, HSPA13, HSPA1B, HSPA4, HSPA5, HSPA6, HSPA8, HSPA9, HSPB1, HSPBP1, HSPD1, HSPE1, HSPG2, HSPH1, HTRA1, HYOU1, HYPK, IARS1, IARS2, ICAM1, ICAM5, IDE, IDH1, IDI1, IDS, IFI16, IFI30, IFI35, IFIT1, IFIT2, IFIT3, IFT25, IGF1, IGF2, IGF2R, IGFBP2, IGFBP3, IGFBP4, IGFBP5, IGFBP6, IGFBP7, IGFBPL1, IL19, IL1B, IL1RAP, IL24, IL6, IL6ST, IL7R, ILF2, ILF3, ILKAP, IMPA1, IMPDH2, INHBA, INPP1, IPO4, IPO5, IPO7, IPO9, IQGAP1, IRF2BPL, ISG15, ISG20, ISOC1, IST1, ITGA2, ITGA3, ITGA4, ITGA5, ITGB1, ITGBL1, ITM2B, IVL, JPT1, JPT2, KARS1, KAZALD1, KHDRBS1, KHSRP, KIAA0319L, KIF23, KIF5B, KIFBP, KLC1, KPNA2, KPNA4, KPNA6, KPNB1, KTN1, KYNU, L3HYPDH, LACTB2, LAMA1, LAMA2, LAMA4, LAMA5, LAMB1, LAMB2, LAMC1, LAMP1, LAMP2, LAMTOR3, LAMTOR5, LAP3, LARP1, LARS1, LASP1, LAYN, LCN2, LDHA, LDHB, LDLR, LFNG, LGALS1, LGALS3, LGALS3BP, LGMN, LIF, LIG1, LIMA1, LIMS1, LIN7C, LIPA, LMAN1, LMAN2, LMCD1, LMNA, LMNB1, LMNB2, LMO7, LNPEP, LONP1, LOX, LOXL2, LPXN, LRP1, LRP11, LRPPRC, LRRC15, LRRC47, LRRC59, LRRFIP1, LRRFIP2, LSM1, LSM12, LSM14A, LSM2, LSM3, LSM4, LSM8, LTA4H, LTBP1, LTBP2, LTBP3, LTBP4, LUC7L2, LUC7L3, LUM, LUZP1, LXN, LY96, LYAR, LYPLA1, LYPLA2, LYPLAL1, LZIC, LZTFL1, MACF1, MACROH2A1, MAGOHB, MAMDC2, MAN1A1, MAN1B1, MAN2A1, MANBA, MANF, MAP1B, MAP1LC3B, MAP1S, MAP2K1, MAP2K2, MAP3K2, MAP4, MAP7D1, MAPK1, MAPRE1, MARCKS, MARS1, MAT2A, MAT2B, MATR3, MAVS, MBTPS1, MCFD2, MCM2, MCM3, MCM4, MCM5, MCM6, MCMBP, MCRIP1, MCTS1, MDH1, MDH2, MDK, MEGF6, MELTF, MEMO1, MESD, MET, METAP2, METRNL, MFAP1, MFAP2, MFGE8, MGAT1, MGAT2, MGAT4B, MGAT5, MICA, MICB, MIF, MILR1, MINPP1, MIX23, MKI67, MME, MMP1, MMP10, MMP14, MMP19, MMP2, MMP3, MOB1A, MRC2, MRI1, MRPL12, MRTO4, MSN, MT2A, MTA2, MTAP, MTDH, MTHFD1, MTHFS, MTPN, MTREX, MVP, MXRA8, MYCBP, MYDGF, MYG1, MYH10, MYH9, MYL12A, MYL6, MYOF, NAA10, NAA15, NAA25, NAA50, NACA, NAE1, NAGA, NAGK, NAMPT, NANS, NAP1L1, NAP1L4, NAPA, NARS1, NASP, NAXE, NBL1, NCAM1, NCBP2, NCBP2AS2, NCKAP1, NCOA5, NDRG1, NDRG3, NDUFAB1, NECTIN1, NECTIN2, NEGR1, NEK9, NENF, NEO1, NEU1, NFASC, NFYC, NHLRC2, NIBAN1, NIBAN2, NID1, NID2, NIF3L1, NIT1, NIT2, NLE1, NLN, NME1, NME2, NMI, NMT1, NNMT, NOLC1, NOMO1, NONO, NOP2, NOP56, NOTCH2, NPC2, NPEPPS, NPLOC4, NPM1, NPM3, NPTX1, NPTX2, NPTXR, NR2C2AP, NRBP1, NRDC, NRG1, NRP1, NRP2, NSFL1C, NSRP1, NT5C2, NT5DC1, NT5E, NTM, NTN4, NTNG1, NUCB1, NUCB2, NUCKS1, NUCLEOLIN, NUDC, NUDCD1, NUDT2, NUDT21, NUDT5, NUDT9, NUFIP2, NUMA1, NUP153, NUP50, NUP93, NUTF2, OAF, OAT, OCIAD1, OGA, OGFOD1, OGFR, OLA1, OLFM1, OLFML2B, OLFML3, OPA1, OS9, OSBP, OSBPL8, OSGEP, OSMR, OSTF1, OTUB1, OTULIN, OXCT1, OXSR1, P3H1, P4HA1, P4HB, PA2G4, PABPC1, PABPC4, PABPN1, PACSIN2, PAF1, PAFAH1B1, PAFAH1B2, PAFAH1B3, PAICS, PAIP1, PAK1, PAK2, PALM2AKAP2, PAM, PAMR1, PAPOLA, PAPPA, PAPSS1, PAPSS2, PARK7, PARP1, PARVA, PAXX, PBDC1, PCBP1, PCBP2, PCDHGC3, PCMT1, PCNA, PCNP, PCOLCE, PDAP1, PDCD10, PDCD4, PDCD5, PDCD6, PDCD6IP, PDGFB, PDGFC, PDGFRL, PDIA3, PDIA4, PDIA6, PDLIM1, PDLIM4, PDLIM5, PDLIM7, PDPR, PDS5A, PDXK, PEA15, PEBP1, PFAS, PFDN1, PFDN2, PFDN4, PFDN5, PFDN6, PFKL, PFKP, PFN1, PFN2, PGAM1, PGD, PGK1, PGLS, PGM1, PGM2, PGM2L1, PGM3, PGP, PGPEP1, PHAX, PHF5A, PHGDH, PHPT1, PI3, PICALM, PIN1, PITHD1, PITPNA, PITPNB, PKM, PLA2G15, PLAT, PLAUR, PLBD2, PLCB3, PLCG1, PLEC, PLIN3, PLOD1, PLOD2, PLOD3, PLRG1, PLS3, PLXNB2, PM20D2, PML, PMM2, PNN, PNP, PNPO, PNPT1, PODXL, PODXL2, POFUT1, POLE3, POLR1G, POLR2D, POMGNT1, POSTN, PPA1, PPA2, PPAT, PPCS, PPIA, PPIB, PPIC, PPIF, PPIH, PPIL1, PPIL3, PPM1F, PPM1G, PPME1, PPP1CA, PPP1CB, PPP1R12A, PPP1R14B, PPP1R18, PPP1R2, PPP1R7, PPP1R8, PPP2CA, PPP2R1A, PPP2R2A, PPP2R5D, PPP3CA, PPP4R2, PPP5C, PPP6R3, PPT1, PPWD1, PQBP1, PRCP, PRDX1, PRDX2, PRDX3, PRDX4, PRDX5, PRDX6, PREP, PRKACA, PRKAR1A, PRKAR2A, PRKCSH, PRKDC, PRMT1, PRMT5, PRNP, PROCR, PRPF19, PRPF4, PRRC2C, PRSS23, PSAP, PSAT1, PSG1, PSG2, PSG4, PSG9, PSMA1, PSMA2, PSMA3, PSMA4, PSMA5, PSMA6, PSMA7, PSMB1, PSMB2, PSMB3, PSMB4, PSMB5, PSMB6, PSMB7, PSMB8, PSMB9, PSMC1, PSMC2, PSMC3, PSMC4, PSMC5, PSMC6, PSMD1, PSMD10, PSMD11, PSMD12, PSMD13, PSMD14, PSMD2, PSMD3, PSMD4, PSMD5, PSMD6, PSMD7, PSMD8, PSMD9, PSME1, PSME2, PSME3, PSMG1, PSMG2, PSPC1, PTBP1, PTER, PTGES3, PTGR1, PTK7, PTMA, PTMS, PTPA, PTPN1, PTPN11, PTPN12, PTPRF, PTPRG, PTPRJ, PTPRK, PTPRS, PTRHD1, PTX3, PUF60, PWP1, PXDN, PXN, PYGB, PYGL, PYM1, QARS1, QDPR, QNG1, QSOX1, QSOX2, RAB11B, RAB11FIP5, RAB14, RAB1A, RAB2A, RAB6A, RAB7A, RABL6, RAC1, RACK1, RAD23A, RAD23B, RAI14, RALA, RAN, RANBP1, RANBP2, RANBP3, RANGAP1, RAP1B, RAP1GDS1, RARS1, RBBP4, RBBP7, RBBP9, RBM12, RBM27, RBM3, RBM39, RBM8A, RBMX, RBX1, RCC2, RCN1, RCN2, RCN3, RDX, RECQL, RELB, RGMB, RGS10, RHOA, RHOC, RIF1, RMDN1, RMDN3, RNASE4, RNASET2, RNF114, RNH1, RNMT, RNPEP, RO60, ROBO1, ROCK2, RPA1, RPA2, RPE, RPL10, RPL10A, RPL11, RPL12, RPL13, RPL13A, RPL15, RPL17, RPL18A, RPL19, RPL21, RPL22, RPL23A, RPL24, RPL26, RPL27, RPL29, RPL3, RPL30, RPL31, RPL35, RPL4, RPL5, RPL6, RPL7, RPL7A, RPL8, RPL9, RPLP0, RPLP1, RPLP2, RPRD1B, RPS10, RPS11, RPS12, RPS13, RPS14, RPS16, RPS17, RPS19, RPS2, RPS20, RPS21, RPS23, RPS26, RPS27A, RPS28, RPS3, RPS3A, RPS4X, RPS5, RPS6, RPS8, RPS9, RPSA, RRBP1, RRM2, RRM2B, RRP9, RSF1, RSL1D1, RSU1, RTCB, RTN4, RTN4R, RTRAF, RUVBL1, RUVBL2, S100A10, S100A11, S100A13, S100A16, S100A6, SAAL1, SAE1, SAFB, SARNP, SARS1, SBDS, SBSN, SCFD1, SCP2, SCRN1, SDC1, SDC2, SDC4, SDCBP, SDF4, SDHA, SEC13, SEC22B, SEC23A, SEC23B, SEC24C, SEC24D, SEC31A, SEMA4C, SEMA5A, SEMA7A, SEPHS1, SEPTIN10, SEPTIN11, SEPTIN2, SEPTIN7, SEPTIN8, SEPTIN9, SERBP1, SERF2, SERPINA1, SERPINB1, SERPINB2, SERPINB4, SERPINB6, SERPINB7, SERPINB8, SERPINE1, SERPINE2, SERPINH1, SERPINI1, SET, SETD3, SEZ6L2, SF1, SF3A1, SF3A2, SF3A3, SF3B1, SF3B2, SF3B3, SF3B4, SF3B5, SF3B6, SFN, SFPQ, SFRP1, SGTA, SH2D4A, SH3BGRL, SH3BGRL3, SH3GL1, SH3KBP1, SHMT1, SHMT2, SIL1, SIRPA, SKP1, SLC38A10, SLC39A10, SLC3A2, SLIT2, SLK, SMARCC2, SMC1A, SMNDC1, SMS, SMTN, SMU1, SMYD5, SNCA, SND1, SNRNP200, SNRNP40, SNRNP70, SNRPA, SNRPC, SNRPD1, SNRPD2, SNRPD3, SNRPF, SNRPG, SNRPN, SNW1, SNX1, SNX12, SNX2, SNX3, SNX6, SNX9, SOD1, SOD2, SORD, SP100, SPAG9, SPARC, SPESP1, SPOCK1, SPTAN1, SPTBN1, SQSTM1, SRA1, SRGN, SRI, SRM, SRP14, SRP68, SRP72, SRP9, SRPX, SRPX2, SRRM2, SRRT, SRSF1, SRSF11, SRSF2, SRSF3, SRSF6, SRSF7, SSB, SSC5D, SSRP1, ST13, ST3GAL1, ST3GAL6, STAT1, STAU1, STC1, STC2, STIP1, STK24, STMN1, STRAP, STX12, STXBP1, SUB1, SUCLG1, SUCLG2, SUGT1, SUMF2, SUMO1, SUMO2, SUMO3, SUPT16H, SUPT5H, SUPV3L1, SUSD5, SWAP70, SYNCRIP, SZRD1, TACC3, TAF15, TAGLN2, TALDO1, TARS1, TAX1BP3, TBC1D13, TBCA, TBCB, TBL1XR1, TCEA1, TCEAL3, TCN2, TCOF1, TCP1, TFAM, TFG, TFPI, TFPI2, TFRC, TGFB1, TGFB2, TGFBI, TGFBR1, TGFBR3, TGOLN2, THBS1, THBS2, THBS4, THOC3, THOP1, THRAP3, THUMPD1, THY1, THYN1, TIAL1, TIGAR, TIMM13, TIMM8A, TIMM9, TIMP1, TIMP2, TIPRL, TJP1, TK1, TKT, TLN1, TMA7, TMEM132A, TMOD3, TMPO, TMSB10, TMSB4X, TNC, TNFAIP6, TNFRSF10D, TNFRSF12A, TNFRSF1A, TNFRSF21, TNFRSF8, TNPO1, TOP1, TOP2A, TOR1AIP1, TOR1B, TP53BP1, TP53I3, TPBG, TPD52L2, TPI1, TPM1, TPM2, TPM3, TPM4, TPMT, TPP1, TPP2, TPR, TPST1, TPT1, TPX2, TRAP1, TRIM28, TRIO, TRIOBP, TRIP10, TRIR, TRMT1, TRNT1, TSN, TSNAX, TTC1, TUBA1B, TUBA1C, TUBA4A, TUBB, TUBB3, TUBB4B, TUBB6, TUBB8, TUFM, TWF1, TWF2, TWSG1, TXLNA, TXN, TXNDC12, TXNDC17, TXNDC5, TXNDC9, TXNL1, TXNL4A, TXNRD1, U2AF2, UAP1, UBA1, UBA2, UBA3, UBA6, UBAP2L, UBE2C, UBE2D3, UBE2I, UBE2K, UBE2L3, UBE2L6, UBE2M, UBE2N, UBE2S, UBE2V1, UBE2V2, UBE2Z, UBFD1, UBL4A, UBQLN1, UBR4, UBR7, UBTF, UBXN1, UBXN7, UCHL1, UCHL3, UFD1, UFM1, UGDH, UGGT1, UGP2, UHRF1, ULBP2, UPP1, UROD, USO1, USP14, USP15, USP5, USP7, UXS1, VAC14, VAPA, VAPB, VARS1, VASN, VASP, VAT1, VAT1L, VBP1, VCAN, VCL, VCP, VEGFA, VEGFC, VGF, VIM, VNN1, VPS26A, VPS29, VPS35, VTA1, WARS1, WASHC2A, WBP11, WDFY1, WDHD1, WDR1, WDR12, WDR5, WDR77, WDR82, WNK1, WNT5A, XPNPEP1, XPO1, XPOT, XRCC5, XRCC6, XYLT1, XYLT2, YAP1, YARS1, YBX1, YBX3, YKT6, YLPM1, YTHDF2, YTHDF3, YWHAB, YWHAE, YWHAG, YWHAH, YWHAQ, YWHAZ, ZC3H14, ZC3H15, ZC3H4, ZNF207, ZPR1, ZRANB2, ZYX
